Paper: PMC11101681 (part 15 of 25)
Source: Rummagene, which extracts columns of genes from supplementary tables. Genes are given as human symbols even where the study used another organism, and not in the table's order.

Column: mmc9.xlsx-SAINT_NT_Analysis_CTF4_vs_NLS-Prey
Genes (2216): U2SURP HNRNPU OLA1 AP3S1 TOMM40 ADD1 RER1 SNF8 GMDS ATP1A1 TTF2 BAZ1B BCAP31 ATP6V0A1 KIF23 PITPNA MSH3 ADPGK MYH9 NT5C2 RPL14 MCM10 SEH1L ITPR3 MSN AAAS OPA1 WDR70 HACD3 DCD HMGB3 SMC6 NASP OGT PLOD1 EXOC6 AHSA1 CDKN2AIP TGM2 TRIP11 EIF4G1 CDC42 TRAP1 NELFB GSK3A NDUFA9 RAN VPS16 NUCKS1 SUMO2 ICMT TOMM22 IARS1 STAT1 CC2D1A TP53BP1 BRCA1 CHTOP BAZ1A PPP1R10 ARL6IP5 PRMT1 OBI1 RFC5 DNAJC11 STIP1 DNAJC2 ELOB AGPAT5 ZBTB10 MLEC RPL6 RPS20 CDK9 MACF1 CDK5RAP1 CRNKL1 UTP6 PRDX6 RPS19 EXOSC3 IFRD1 COXFA4 UBAP2L PLAA YEATS2 FBRS TCP1 ZMIZ2 ELP3 OCIAD2 SNRPA1 LLGL1 SNX27 HNRNPD NRM MARK2 AGPS PSMD8 RACGAP1 MTCH1 RPS27L USP8 TMT1A FLOT2 MORF4L2 CARS2 RPSA PPIL4 NUP98 TRAPPC1 LPCAT3 PDCD6 PHGDH RNF2 APMAP FBL GOT1 RCL1 SHMT1 PGK1 CCNL1 RAB18 RPL7 CCDC47 SYMPK DDX50 ATAD3A MT-CO2 MIPEP CFAP91 ATP6V1H MYO1C YKT6 PREB NAT10 PRP4K ZNF281 ZC3H18 PAK1IP1 HSPG2 RPS25 QTRT1 POLA1 STK38L MRPS24 LSM4 NOB1 MRPS27 COPS3 HNRNPA1 UBA2 LYZ PDK3 RHOG DDX5 SON MBOAT7 ZNF830 CDC37 EEF2 STAT3 POLD3 BCS1L RPL15 ECI2 PTBP1 EML4 XRN2 IGF2BP1 SCAMP3 TRIP13 SNX2 BRD8 NCAPD2 ANXA5 UBR5 EWSR1 TUFM APBB1 YWHAZ PRC1 RPLP1 CASK TSLIG3A MTHFD1 POLR3A DHX36 SCO1 PRPF19 TTK PAXIP1 ADNP AHCTF1 TMEM165 PSMA1 POLR2B SUMO1 DHX29 AP2S1 CKMT1A CALM2 TFB2M SPTBN1 PPP2R5D KATNAL2 SDHA IRS4 ESD RTCB MTA1 BTF3L4 YES1 GNAI3 BOD1L1 ZNF629 GAPVD1 ISOC1 G3BP1 CHD8 HSD17B12 NCAPD3 HNRNPA2B1 AARS2 NR2F1 UTP11 AAR2 EIF3A KIFC1 MORC2 GNPDA1 TUBB PCCA PSAP CHID1 RTCA INTS12 RPL13A RNPEP MRPS21 VPS51 RPS2 DHCR7 MTX1 FKBP11 EIF3M AQR PLK1 WDR36 NMT1 CBL SCYL2 LIG1 COX4I1 MYCBP2 MAPRE1 SUGT1 HSP90B1 BRPF3 PRPF40A AP2A2 RPL24 IBTK STK38 EMD GOSR2 PRDX4 SF3B6 H4C1 RPS9 KMT2C DAD1 MICU2 EMG1 RPL18 NDUFA13 USP39 NUP205 PTPN9 PLD3 RPL8 RTF1 PNO1 KHSRP HIGD1A SFXN4 AKR1B1 ADAR IPO11 DDX54 KAT6A MRPS7 OSBPL8 ACTR2 FECH CYRIB CKAP5 NFXL1 LUC7L3 SRP68 PARP1 TFIP11 NOM1 PPIL2 POP4 LPGAT1 CDC27 TRIM33 PIP4K2A PSAT1 TUBGCP2 SRPRB GET4 DDB1 TRIP12 RPS6 LRRC59 LRWD1 THEM6 BSN MAPK14 ZNF512B RANGAP1 KPNA1 KMT2A FYTTD1 WARS2 TP53 DOLPP1 PRR14L ICE1 LRRC41 PRMT7 MPC2 GSTO1 TSN GOSR1 NCOR1 PSMB5 RDX NSFL1C SACM1L SPDL1 DNAJC7 TRPS1 LRRC40 PPP1CB PSMC2 SEC24A YEATS4 MYH10 RPS7 EMC4 DVL1 METTL1 SMCHD1 MOV10 NOP58 SUPV3L1 NANP POGLUT2 RBM27 SEC61B GTF2B WDR6 VIRMA NEK7 PTPN11 CCT8 ANLN HNRNPAB SKIC3 NDUFA6 SEC24B MARK3 CTBP2 ACSF2 DHX38 NOC2L TMEM201 BCAT2 ABCF1 SMARCA5 MCM5 DHX57 CTNNA1 EMC1 AGK TIMMDC1 FAU SF3B3 BZW1 RPL35A HSD17B11 MYEF2 UPF2 CARM1 MAD2L1 GSTM3 WARS1 NAMPT SRRM1 SMC5 NT5DC2 TMCO1 DDX47 CSNK1A1 CRKL SCAF1 IWS1 RAVER1 RPS18 PITPNB PPAT VARS1 COPS2 ASPH PPIA EIF4E2 SLC35B2 XRN1 BROX VWA8 TAF9B UBA1 COPS5 STRN PLS1 GLG1 NELFA NSD1 NAA25 MAP7D3 MYH14 ARFGAP3 PPCS CHD1L SNRNP200 TBL2 MED14 ACTR1A ANAPC7 AP3B1 USP9X SYNCRIP COQ8A HEATR3 SRP72 ANAPC5 AP3D1 CBLL1 NCLN NDC1 SRBD1 NCOA7 TBC1D15 SAFB2 FANCD2 CPSF7 ZNF91 NDUFA10 PFKL TTF1 CBX3 TFAM TARS2 WDR18 TCF20 MT-ATP8 LAMP1 IFIT5 INTS1 NIPSNAP2 XPC ARPC1B RAB35 IQGAP2 BRD9 TSHZ3 PREX1 RRAGC TOP3A HNRNPF CNOT1 HSP90AB1 MAT2A PLCG1 DDX6 CLSPN NDUFB6 ETAA1 HBS1L LMAN2 RPL29 RBM15 SF3A2 MTOR CMBL SFXN3 CDK12 TEX10 ARHGEF2 DSP EIF4H LBR MOB1B ZNF318 LDHA PUM3 SLC33A1 MMS22L DPY19L1 TRIM25 EYA4 ATP5F1B SPART ABCE1 EIF2B1 PDCD10 RPRD2 MAPK9 PPIP5K2 VAPB AP1G1 LCP1 RAB2B DIMT1 COASY ATP6AP1 HMGA1 ARF5 TXNL1 NUP93 EHD4 RECQL PRKAA2 RHEB MAP4 TRMT1L PPWD1 PMS2 PWP2 ZNF644 CCNT1 SARS2 GART ANXA2 NCBP1 RPL30 PMPCA ERO1B CPSF4 SF1 MYDGF ERGIC1 SDHB EBP UBE3C MAPK1 BRD7 CBS DRG2 LARS1 UBTF RBM42 EP400 ALDH18A1 RAB5C RPN2 KIF1A RNASEH2B TOE1 EIF3E RAB5A RPS23 WDR44 TMEM209 SOAT1 FKBP5 IMP4 PTBP2 DNTTIP2 SERPINA1 BCAS3 CCDC22 SHROOM3 H1-2 TRABD PFN1 EMSY XPNPEP1 PKN3 ARL1 CROCC TST CPT2 DPH1 EIF3D DUT RPS17 DDX39B PREP DDX52 CFAP20 SNRPE GAPDH E2F8 ZNF195 EIF5A IGF2BP2 MAPKAPK2 PKP2 CKB STXBP3 PAF1 RAB34 CUL1 PRXL2A S100A10 TMED7 ACTN4 PTCD3 CLINT1 CNOT9 A2M GCN1 SHMT2 NUDC POLR1A AACS QTRT2 POP1 RAB6A PSMD11 CHTF18 MCU RPL12 USP22 NME1-NME2 PPME1 AK6 RBM28 NPM1 GNA11 RECQL5 TRAPPC5 LTN1 SCAF11 GAR1 ETF1 ARPC4 TIMM17B AGAP3 CWC15 NAA35 ASNS TM9SF3 TMEM63A ZNF536 EXOSC10 PIAS2 TBC1D10B SMC4 BLMH CCNB2 SIN3A DDX31 AP1M1 MMUT TUBGCP3 PYGL TM9SF2 SLTM UTP3 LIMA1 SSRP1 PPP3CA LENG8 RPL19 NDUFB3 WDFY1 NCAPG ATP5PO BBX EIF4A1 SPTLC1 HACL1 TCERG1 SMARCA4 PICALM DDX51 ZNF250 KIFBP EIF4A2 TMX1 NOL10 TUBGCP4 S100A8 MTCH2 NUP214 PFKP YWHAQ SLC16A1 NOLC1 SNRPD2 ACOT7 VCL PPP4R3A ABCD3 NOL11 ANP32B KIF2A ANXA7 EIF4G2 RAB10 TXNRD1 PBRM1 ANAPC4 CHD4 ZBTB21 PGM2 APOO ATP5MK ACO2 PIK3R4 TAMM41 UGGT1 MRE11 HSPH1 MAPK13 TM9SF4 WDR11 VTA1 MYO1E YARS2 TMEM214 ATP6V1D PRPS2 DCUN1D5 GXYLT1 UROD RNMT SUZ12 H2AZ2 COIL EIF2S2 YY1 RTKN LIG3 UBAC2 TRMT1 ZMYM2 RAB13 EIF3F GSTK1 MYO6 RPLP0 RBP4 SGPL1 INTS11 RBM10 PPIB THAP4 TMED9 RCC2 CHAF1B PRRC2C AP3M1 ZFR EIF2B2 UFSP2 PRPS1 CTR9 MCCC1 COG2 WDR3 FAM120A CDK13 MACROH2A1 ARHGEF1 ABCB7 ITCH HDAC2 FLNA EIF3K CLN6 ZHX1 SBNO1 NUDT21 RPL36 CHERP PTRH2 YME1L1 WDR43 HAT1 NNT CLPTM1 L3MBTL3 ATP5F1A TAF1 BAZ2A EXOC5 SCO2 BLVRB SAMM50 RBM6 ACSL1 CTNNA2 RASA1 TOMM34 CIC RPF2 LEMD3 H1-3 DNAJC19 DDX41 MCM3 ATAD1 VPS45 AFDN RLF ZFP82 GFPT1 HK1 KDELR2 ZMYM4 S100A9 RPTOR ZFC3H1 STMN1 CUL4A KPNB1 CAND1 HMGB1 TAF6 POLR1E DDRGK1 NME3 DLD SART3 GATAD2A SETD3 RAB21 PSMG1 CTNNBL1 CCDC93 ZCCHC3 PDIA6 LANCL2 PSIP1 YTHDF3 VPS26C CSNK2A2 GBF1 NAT14 FARP1 TMX2 MFAP1 TPX2 NUP155 ALG10 PSMC3 CRAT SNRPD3 LMF2 FDFT1 CP RSL1D1 MCMBP WDHD1 COX15 CASZ1 ALDH3A2 TOP2B MYO1B PCNA KNOP1 PGD LSS SRPK1 SLC25A5 CPNE3 SEC62 ATXN2L SRP14 SCFD1 PIGR NARS2 GPATCH1 ORC3 ARPC3 BMS1 PPP2R5E CDK5 MCM4 CAP1 NT5DC1 RPS10 HSPA1A PRMT3 ALG5 FLNC INCENP GTPBP4 MDH1 IFRD2 POLA2 SDE2 VAMP7 RPL13 PEX11B USP48 VPS35 CEBPZ GPATCH4 TKT ZC3H14 NLE1 ADD3 TDP1 NCKAP1 OTUB1 GRIN3A MRPL16 CCT5 NOL6 NT5DC3 GDI2 DDX10 PSME1 MCTS1 CCDC137 ZNF609 CORO1C FABP5 THOC2 NR2C1 CDCA2 ISYNA1 ORC2 CCT4 AUP1 KPNA6 DDX17 CDYL TMEM33 DDX42 RAI1 RHOA NUDT19 APEX1 MAP2K7 PC FAM162A PDCD5 EEF1E1 ZNF512 EBNA1BP2 RPL3 RPS8 EEF1G CYB5R3 BTAF1 H1-0 H1-10 HSPA9 SART1 DHX9 SNW1 PPP5C WDR1 RPS16 SRPRA UBN2 MAGT1 HDHD5 DOCK7 DHX30 RPL9 RRP1B MYBBP1A SLC4A1AP DHX35 KIF2C NUP188 CLIC4 PRDX3 RAPH1 EXOSC9 TIPRL PRPF31 CRTAP TERF2 HNRNPL RPL28 COPB1 PPFIA1 PHB1 PPIL1 LANCL1 CCNK SMC3 ARF3 ATP5MG ATP5F1E CYCS TBL3 SNTB2 RETREG3 ZNF518A ORC5 CCAR2 UNG SETX ACSL3 RAB9A TSR1 GNL2 TK1 RANBP3 ASCC3 EIF2AK2 RARS2 RPL31 TRAPPC3 AARS1 SSR1 RRM2 KRR1 TIMM23 LARP1 PSMA6 PSMA4 PLRG1 VDAC3 AFG3L2 TECR PARG SNAP23 NUCLEOLIN DHX40 DYSF GPD2 CCDC134 CAB39 VRK1 GTF2A1 HNRNPA3 PCNP CCAR1 RUVBL2 NUP153 NOC3L TBCB RBBP4 TAGLN2 PYGB PCBP1 GALNT2 RRP9 NDUFAF4 HIRIP3 ERCC3 TRMT10C LARS2 TWF2 TWF1 BYSL PPP1CC MORF4L1 ARL8A MTDH RDH14 SLC25A24 ACADVL DNAAF5 NOP56 DPP3 ATP5F1C PSME3IP1 MED1 REEP4 BRI3BP SEC22B CWF19L1 HDAC1 NCOR2 ZNF711 PGAM1 CUL5 MACROH2A2 GLMN MAP2K3 GTF3C5 GEMIN5 HCFC1 PIGT TRAM1 SUN1 PRPSAP1 CLK3 UNC45A TP53RK SNX5 CYFIP2 GCLM TAF4 PPAN PABIR2 CCT7 CBR1 RNF169 FBXO22 NTHL1 COPG2 SMAD2 RUVBL1 CAPN1 RPL35 NUB1 CYC1 PAXBP1 PABPC4 KDSR SPTLC2 ME1 CACTIN CDC5L DDB2 THOC5 SLC3A2 DHODH DNM2 RPL38 PSME2 EXOSC7 SRRT RPS29 KARS1 GNL1 ATP6V1C1 ZNF829 DDX24 MACROD1 THG1L PUF60 SCAF4 COPA EPRS1 POLE MCM2 RPS15A DHX16 PSPC1 KDM1A ABRAXAS2 SMARCAD1 PDS5B HSPA4L KIF20B MTX2 CNOT3 MEN1 ACOT9 CDIPT AP1B1 CPVL G6PD DBF4 FERMT2 PAFAH1B3 HNRNPA0 SORD URB1 NSMCE1 PTDSS1 GOLM1 NCOA3 HAUS6 FCF1 LETMD1 H2AC20 SMARCE1 DVL2 PCYOX1 DARS2 MGST1 SLC2A1 NONO CLIC1 CENPV AASDHPPT ARF4 TMPO FLOT1 NBN DCUN1D1 GHITM CACYBP DVL3 SLC25A1 LPCAT1 GYS1 CHAF1A URB2 GK ARID3B SMG1 POLR1B RRP12 PRDX1 NSDHL PI4KA TUBB4A POLR2A KPNA3 MRPL22 SETD2 U2AF1 GTF2F2 ERLIN2 ZBTB33 PSMB3 USP14 PRKAG1 HARS1 SKIC2 GDPD1 RNF113A ATP2B1 MDN1 TARBP1 PRKAA1 DRG1 GTF2I RCC1 FKBP3 U2AF2 ZNF608 CDC73 MSH2 SLFN11 CCDC154 WNK1 PPP6R3 FASN TBP PSMB7 SLC25A21 PARP2 EIF4G3 NUSAP1 PRPF38B RRP7A IPO4 PHF21A MCM6 UBE2M POLR3C NAP1L1 PPP1CA DHRS7 ALG6 REEP5 PAK4 NOMO2 CDK1 PKM RTN3 POLRMT COPZ1 HNRNPK KAT7 SLC38A2 FASTKD4 CLASP2 RAB7A SLC25A15 FDPS USP10 POLR3D EEF1A2 PXMP2 KTN1 NR3C1 WEE1 WDR33 RPL32 SDAD1 NIP7 LCLAT1 SERPINA3 PATL1 DHX8 EYA3 GPHRB BCOR WDR62 GTF3C4 KIF5B CSE1L ERCC4 OXSR1 RPL23 ARAF EIF4A3 SNX1 AP2A1 STOML2 MGA MTREX TARDBP SERBP1 SAAL1 JPT1 SFPQ EIF3H RAB14 SARM1 RPN1 RPL27A SSB ZC3H11A SFXN1 EMC2 MOGS PALLD LIN54 RPS6KA5 RNF168 BRIP1 HDGFL2 EIF3C STX12 RALY CTSD GANAB NFIB ACACA NDUFB4 HLTF GATAD2B CAMSAP3 TMEM43 ACTR1B BCAP29 FBLL1 WASHC5 NACA FARSB ZNF687 PNP NKRF PSMG2 MAP2K4 TMTC3 GTSE1 BLM NSUN2 ALDOA RPP38 ATP5PB CAPZA2 KNL1 AASS PAICS ERCC5 PSMD7 ACLY MSH6 NT5C3A UQCRC1 RRBP1 HSPA5 AGPAT1 SDHC HSPD1 SEC31A RBM34 BUD31 RBM17 DHX37 NAA16 TTLL12 DDX27 MIF VPS26A ING3 NAA15 DDOST GLUD1 CAMK2D HMGB2 SMARCD2 HEATR1 YWHAB PRPF6 ABCF2 BZW2 RPL27 NPEPPS MTPAP MRPS11 GSR TPI1 EIF3L COPG1 ELAVL1 PSMD4 ZNF280D GLO1 ERH MMS19 RBM4 COMT SET ACTR3 SMARCB1 RFC4 CHD2 PIGS MTA2 VCPIP1 ERLIN1 PFAS YTHDC2 ITIH4 ZMYM1 NXF1 DDX18 SUPT5H PSMB2 RAB5B PRPSAP2 NMD3 EEFSEC PABPC1 MAPRE2 RDH11 PCIF1 MORC3 GTPBP1 TIMM21 RBM14 SURF4 PAFAH1B1 NUP85 UBA6 ACSL4 DNAJC9 TLK2 MRPS2 PSMA7 GLOD4 PTPA MYBL2 CNOT10 SF3B2 CUL2 POGZ FAM50A BLVRA GOT2 FARSA SMARCC2 RAC1 SLU7 TMEM205 UTP20 MRPL37 SCYL1 SLC25A4 RRP8 SMG9 TYMS ABCB10 PSMD2 EXD2 EIF2A CUL3 CSNK1E SLC1A5 RRS1 TASOR SND1 CAPN2 HNRNPM PRKDC HSPBP1 HP1BP3 PAIP1 ASCC2 NAE1 AZGP1 WAPL CENPI VCP PSMC1 REV3L MRPS33 DKC1 NOL9 EXOC2 KDM3B COLGALT1 DHRS7B DIS3 OAT PMS1 PGRMC2 UBR4 TOP2A VTI1B CSK TMA7 SPAG7 ZSCAN21 CYP51A1 IK CKAP4 ATP5MF ACAT2 SPTBN5 UTP14A MLH1 RPS15 TOX4 TELO2 GOLT1B SYNGAP1 DPP9 CAPNS1 TRRAP BSG AMPD2 HSD17B4 CNN3 PCID2 PUS1 UGP2 VPS52 JAGN1 UBLCP1 UIMC1 ACAD9 FEN1 TMED10 VPS25 ADSL MAZ RAD18 COPS7A WDR46 PDE12 PEBP1 ECPAS TARS1 UBE2N RPL7A HADHA XPO5 LEMD2 CLASP1 RPL5 YIF1A OXA1L PSMD3 PRPF4 PDLIM1 PGAM5 CALML5 TPD52L2 CNDP2 DPM1 DFFB PRMT5 EIF3G FANCI EXOC4 NDUFV1 UGDH API5 POGLUT1 ZNF292 DSG1 OSBPL11 DDX21 GTF2F1 SERPINA6 ENO1 AGTPBP1 NFRKB CLUH SEC63 NUP210 PPP2CA RAB3GAP2 ZNF384 DDX49 RBM33 DEK YWHAH ALDH5A1 SF3B1 PSMD1 PPP2R5C GTF3C1 EPB41L2 STX7 NOC4L RBBP6 SMARCC1 RPS27 UTP15 UQCRQ CCNB1 RNGTT KIN ZNF106 SF3A1 MYO1D NEK9 KRI1 RPL39 CNN2 FLII IPO7 DNMT1 PIP TFRC NOP2 RFC1 PGM3 MYLK GPI CPNE1 CPSF1 RPS6KA1 LRPPRC MGST3 ARF6 PPM1G CD2BP2 TOMM7 AIFM1 BRIX1 NDUFS7 ACACB PRCC ILF3 STT3A BCLAF1 CARMIL1 MEPCE ADK CHAMP1 RANBP2 TBCD METTL16 H1-4 EIF2S3 NDUFS2 THUMPD1 SLC25A6 LTA4H LDHB ATIC EDC4 SMG8 HELLS FHL1 KPRP ERO1A RPL7L1 TAF9 CYB5B FXR2 SNRPC EXOC3 ELP1 SLC25A3 SQOR UQCRC2 SLC25A17 TMEM14C MPG APOBEC3C COPB2 RBM5 CSTF3 TCAF1 ILF2 TPR NANS RBM22 RPL10A TIMM50 GLB1 HMGN2 ATAD5 DYNC1H1 MASTL NUP107 KIAA2013 HDLBP PPP2R1A DIAPH1 GSK3B RPL11 SALL2 FHOD1 STT3B FMR1 TSFM MELK DBR1 SF3A3 XPOT IDH2 HADHB FBXO7 BAX DIAPH3 CCT2 PITRM1 MCM7 CMSS1 SAMHD1 ARPC2 YWHAE ERGIC2 PES1 PPP2R2A SLC7A1 IPO8 DYNLL1 ESYT2 HLA-A PRPF8 POLDIP3 PSME3 EMC3 SAP30BP NAA50 NARS1 AGL ACSS1 KYAT3 PELP1 GCFC2 CDK11B RICTOR DIDO1 SNRPB2 POLD1 DHX33 NUP50 NCAPG2 CDC40 NSA2 ATXN10 ESYT1 LYAR MED27 PIAS3 ARID4B INTS7 FHOD3 STK39 XPO1 NSUN5 B2M GMPR2 ERMP1 PSMD6 ZC3HAV1 ARFGAP1 PKN1 PCMT1 STXBP1 ZFP1 RPL37A CAD PRRC2B ACTR10 HACL2 VAPA MRPS15 RO60 PLS3 DDX20 THOC1 ESS2 CMTR1 MAML1 RPS6KB1 SETD1B PSMC5 COG5 CUX1 IPO9 WRNIP1 KDM4B DNAJA3 RPS13 WDR5 SUB1 IQGAP1 MATR3 VIM STAG2 RPP30 GDAP1 SSR4 SPAG9 OCRL ZW10 SKP2 TRIM28 TAF6L RAD50 PRIM2 RHOT2 CMAS OCIAD1 TPP2 SLC25A19 SPEN NHLRC2 ARHGAP1 ELAC2 CBX5 AGO2 TKFC RPL34 ARCN1 LAMTOR1 GMPS XRCC6 DLAT EPB41L3 MRPL19 NUF2 BUD13 ATP13A1 NOP14 FAF2 MCM3AP RBBP7 ELMOD2 SLC25A11 YBX1 FLNB PTBP3 CISD2 YTHDF2 EIF5B COX6C ALDOC POLR3B PGM1 ATP6V0D1 FIGNL1 BCCIP CHORDC1 DDX3X CWC22 POLDIP2 HNRNPUL1 DERA GTPBP2 OSBP SMAP1 CNP ARHGDIA TCOF1 ANXA6 ANP32A CANX DHCR24 SCCPDH TMEM97 RAB1B DCLRE1A DNAJB1 SENP1 PLEKHG5 ARID4A PFKM PDCD4 UTRN TOP1 SGO1 HSPA8 SLC25A13 SPCS2 CUL4B LETM1 HTATSF1 SLC27A2 AP2M1 IGBP1 HK2 NIFK BUB3 RPS24 MRPS30 HARS2 UTP4 PRKACA TOPBP1 VDAC2 SMU1 RPS14 XAB2 MRPS9 HS2ST1 RFC3 FASTKD5 ZHX2 GLDC CHEK2 TLN1 LAS1L UFL1 MYBL1 IGF2BP3 XRCC5 RIC8A EEF1A1 MINPP1 AURKB FKBP8 PRORP ATAD3B SUPT16H QSER1 ZNF605 FNBP4 SPCS3 SENP3 SEC11A OSBPL9 ZRANB2 HM13 DHX15 ADSS2 NIPSNAP1 RPS3A USP34 NDUFS3 ARIH1 CYB5R1 GRHPR KDM6A ASS1 GBE1 HSDL2 METTL3 CCT6A VKORC1L1 IDE GCLC PHF3 COA3 OSGEP ETFB ZMPSTE24 RREB1 DCDC1 DYRK1B SMARCA1 PIK3C3 NOP9 PHAX CFDP1 GPKOW CTH SESN2 SUGP2 PSMD13 RIF1 NSF LRIF1 DDX56 KIF11 PAPOLA CYFIP1 ZDBF2 RPL21 SIRT1 FLYWCH2 FKBP4 RFX5 SAR1A SEC23A ZSWIM8 WRN ALDH9A1 KHDRBS1 RPAP3 XPO7 MPDU1 WBP11 PHB2 TNPO1 ACIN1 DICER1 DEGS1 WASHC4 PKN2 EPCAM BPTF MAP1B AIMP2 SNU13 RBM26 RPS4X BUD23 PRKCD PPP4C TRMT11 EXOSC8 EIF3B ATF7IP SNRPD1 SEC24C RACK1 PRPF3 NCAPH CASP8 DCXR NEMF MKI67 PSMB1 TNPO3 NSUN4 MDC1 LMNA PDS5A PPP6C PLOD2 SP2 ORC4 MAP4K4 RPL4 SUCLA2 ARFGAP2 NSRP1 SMC1A MRI1 RAC3 MTMR6 STIM1 RBM39 RPA1 VAT1 HSPA4 ANKFY1 CDS2 CLTC UTP25 TBC1D4 TIMM44 NVL ILKAP LLPH SUGP1 CHMP4B ABR PDIA4 SAFB GLS SPTAN1 SMS CRYZ PA2G4 DNAJC10 EIF2S1 ZNF638 GSPT1 HSP90AA1 FUS HPRT1 PRPF38A CAMK2G LMAN1 AMBP CISD1 RPS11 SLX4 PTPN1 RPL23A DERL1 PIN4 CTPS1 MTHFD1L NELFE LIPA NSMCE3 JUP ME2 RPS3 FOXK1 RPL26 USP36 CHD1 GNL3 ARMCX3 CKAP2 RRM1 RPL17 YARS1 GNA13 CDK4 KPNA2 PRKCA IMMT ATRX SRP54 EMC7 UBR7 RFC2 RBMX CWC27 RRP1 NIPBL SMC2 ADH5 SEC23B UTP18 NUP133 SEC61A1 DAP3 VDAC1 MRTO4 EDF1 ALDH7A1 RARS1 FTSJ3 SUPT6H RPF1 DARS1 HNRNPC VPS29 PRDX2 RPS5 FRG1 PDCD11 RB1 PRDM15 FSD1 THRAP3 WDR75 EPHX1 MAGED2 ATP1B1 DNM1L FIP1L1 SNRPB ACOT1 ESPL1 RBM25 HLCS BCL11A DDX55 HUWE1 EXOC1 IPO5 RAB1A GNPNAT1 ATP1B3 AURKA ARID1B GNE PUS7 CBX1 ZNF451 AHCY DYNC1LI1 PRRC2A EFTUD2 HMGXB4 DDX39A RBM12 ATP5MJ ATP2A2 CTTN MRPS35 USP7 SENP6 KMT2B TRMT5 RAB8A PHF2 SERPINH1 RPS26 PHIP PFKFB2 FAM3C EZR MAP2K1 ECI1 UQCC1 PRIM1 CDK2 TOMM20 MDH2 HNRNPR DCAKD ESF1 ZNF207 ARID1A PSMD12 PRAF2 SLC25A12

Column: mmc9.xlsx-SAINT_NT_Analysis_CTF4_vs_NLS-PreyGene
Genes (2216): TBC1D4 MEPCE DCDC1 LRRC40 GATAD2B PKM CHD1 NUP93 RPL21 DCUN1D5 ZHX1 UTP11 COLGALT1 XPO5 SLC25A6 RPL9 RAB34 BCOR PSMC1 BOD1L1 ABR SKIC3 HUWE1 WDR3 MCM2 BAZ1A TRMT10C G6PD SKP2 NCKAP1 NANP LBR RAB1B RRP1B TOMM40 EEF1G FASTKD4 PNP RARS1 RSL1D1 PGK1 CISD1 YWHAZ TCERG1 CSK RPL15 GNPDA1 PMPCA MTA2 GTPBP1 DNM1L RDH14 SRBD1 SUN1 RBM4 ALG10 PRDX1 DHX29 SMG8 TAF9 OSBPL11 DCD PCMT1 SEC23A PLAA RPS14 ZNF280D PRPF3 MTPAP RPS24 VPS51 ATP5F1C VIRMA PIK3R4 RPLP0 DFFB MELK FKBP4 MTMR6 PRPF8 PRRC2A PPP2R5C EPRS1 PKN1 PLOD2 MEN1 EXOC5 SLC25A24 RNF169 CHAF1A ADD3 DHX40 ATP5MG SLC25A11 STK39 RFC2 GPATCH4 RFX5 DDX39B ZNF281 PHIP OSBP SMARCE1 SMC1A VAPB CCDC47 TOE1 PPIL2 ANAPC5 IFIT5 CUL3 CKAP5 FAM3C MARK3 PHB2 GALNT2 ZNF512B ZC3H14 STAT3 CLK3 PYGL HNRNPL FANCD2 MAPRE2 VRK1 ETAA1 NUDC KNOP1 CARMIL1 CMAS FBRS RTF1 RPS6KB1 FARP1 ACTR1A BSG ING3 SON UBE3C PREP ACIN1 MOV10 KPNA3 MDH1 SLC33A1 RPL5 UIMC1 TEX10 PRMT5 KMT2A CTPS1 POLR1E ZNF829 RPS4X ITIH4 RRBP1 HSP90B1 FLOT1 PLCG1 CCT5 TXNL1 HSDL2 LETMD1 SCAF1 NUB1 GCFC2 SCYL2 LCLAT1 MORF4L1 EXOC1 PRDX3 LSS CLASP1 NOLC1 COPS5 ALDOA POLR3D SUGP2 SENP6 ZFP1 XRCC5 FAM50A RBM15 DDX21 VPS35 OCIAD1 ELP3 ALG6 UBAP2L SCYL1 RICTOR LIG1 U2SURP RPS3 SLC25A3 VIM EYA4 S100A9 RPL13 RBM10 WDR36 HSD17B4 REV3L ADD1 ZFC3H1 CMBL RDH11 BUD13 CKAP2 XRCC6 USP9X PITRM1 SNRPD1 RPL38 BCCIP EEF1E1 SERPINH1 CDC73 RPL4 PRDX4 SDHB OLA1 NDUFS7 APOO RPS18 NIPBL BRD7 CLPTM1 COX15 PREB VCPIP1 TLK2 NUCLEOLIN NFRKB ACTN4 UQCRQ EXOC6 DHX36 KPNA1 PC ERGIC2 ACSS1 ADAR PDS5B NANS HMGA1 BCAS3 PRPS2 POLDIP2 DYSF TRAM1 DNM2 FBXO7 PDCD5 TMEM165 ABCD3 TOMM20 CTTN SERPINA3 PPP1CB SF1 RNF113A MCM4 NUP188 LPGAT1 UTP18 GTPBP4 S100A8 ZMPSTE24 NDUFA10 PRAF2 NLE1 MMS22L ATP13A1 NDUFB4 YTHDF2 UBA6 EEFSEC STK38 UBR4 ATP1A1 AP1G1 PWP2 PITPNB RPRD2 KPNA6 LEMD2 ALDH3A2 NDUFA9 BUD23 RBMX NUP133 NOP58 PDCD10 POLD3 RBM39 CCT2 EMSY TAF6 FARSA NCOR1 IK UFSP2 COMT XPO7 STRN ERLIN2 MLH1 PES1 CPNE3 YBX1 EFTUD2 AHCY LRIF1 IQGAP2 DPH1 CRAT TMT1A CNDP2 GSR PRMT3 GAR1 AP2A1 RPL37A RTKN RPL3 BYSL MAPRE1 AGO2 NCOR2 MMUT SNF8 SUPV3L1 WDR5 NUP98 TIMM17B CCNT1 SEC31A GPD2 ISYNA1 PA2G4 UTP20 LYAR SDHA DRG1 TXNRD1 RCC2 CCDC22 CWC22 IGF2BP1 PXMP2 PRC1 CCAR2 PSMD12 AIMP2 CASP8 ESYT1 AGPAT5 SMARCC2 EIF4A1 LARS2 XPNPEP1 PAK1IP1 AFG3L2 AHCTF1 SEC24C MACF1 OPA1 HM13 NDC1 TARS2 PUS7 TK1 OCIAD2 SPTAN1 PPME1 CLN6 DNAJA3 STMN1 TMEM63A CHTF18 MPG OSBPL9 ATAD1 CLASP2 CDC5L GNA11 DBF4 GRHPR STAG2 MACROH2A1 KDM4B HEATR3 MYO1E DDB2 PELP1 PPAT CNOT10 CBS UBA1 SMARCA5 POLD1 B2M RPS6KA5 LLPH SEC23B SF3B6 HSD17B11 STOML2 AUP1 RIC8A TMX1 CYB5R1 CKMT1A GATAD2A ECI2 SLTM LRPPRC POLR2B TNPO1 NUSAP1 PARP1 ATP6AP1 HSPA4L UNC45A CARS2 DCUN1D1 XPO1 EXOSC8 CLUH PRKAA1 SF3A1 BROX ZDBF2 KHSRP LAS1L PAICS PDK3 SESN2 MYBL2 HNRNPAB PRKAA2 PSMC3 GTSE1 COPG2 PRPS1 NEK7 ANXA6 ATRX LPCAT3 CHERP NT5DC3 MIF MRPL16 NCAPG AP3D1 H1-0 FCF1 CCAR1 ME2 ATIC KIF5B GCN1 PSMD11 S100A10 PIGT PRDX2 SLC25A15 KIFC1 ACOT9 WEE1 MRPS33 POP4 AP3B1 PSMC5 NDUFA13 CCT8 MTX1 MGA SAAL1 PRKDC ACACB CDC42 FKBP8 CRTAP RPL27 PSMG2 H1-2 CCDC137 DHRS7 KIFBP TOP2B ARID1B CC2D1A TOP1 KPRP PAXBP1 EIF4A3 PICALM TBC1D15 RPS15 AP2M1 RPA1 ECI1 PTPA EIF2S2 NUDT19 PGM2 ASS1 RRM2 SARM1 NOC4L COPG1 KIF1A CNN3 TMEM14C YEATS2 NSDHL CSNK2A2 MAP1B RAB3GAP2 NT5DC2 DDX54 PALLD FYTTD1 SCAF11 DYRK1B PPIL4 ZNF518A CAPNS1 ARID4B CHID1 MAPK1 ALDH18A1 CTBP2 CUL5 TMEM33 CFAP91 KIF11 PIN4 MYH14 DHCR7 RAN PSMB1 BTF3L4 ACACA PPP1CC CHEK2 CBR1 NR2C1 PLOD1 RANBP2 YES1 MINPP1 ZSWIM8 CPSF1 HNRNPUL1 SNRPD2 DDX5 AP1M1 EBNA1BP2 CUX1 RHEB THOC5 CARM1 RTCB UROD MCM7 PRPF38B HPRT1 RAPH1 GSPT1 ACOT7 NXF1 KIN ABCE1 MAGT1 CNOT1 QSER1 AASS SF3B2 CDK13 TSN TP53BP1 LIMA1 PRKACA SNRPC PAPOLA DVL3 DHODH KHDRBS1 RBM12 GLDC PITPNA ZNF536 PREX1 TARBP1 NDUFA6 EXD2 HSP90AA1 HLCS MKI67 PIP PSMD1 DPY19L1 URB1 TSHZ3 PRKCD SLC16A1 BRD9 MRPS27 PRPSAP2 CP UFL1 HNRNPA3 DIAPH3 SND1 ARFGAP3 TAF4 MPC2 CDK12 TIMMDC1 SCAMP3 MSH3 RPL23 BCS1L ZMIZ2 JPT1 PSMB2 MAP7D3 PTBP2 MTREX ZFR MRPS24 RPL31 YWHAB KAT7 NAT10 ATP6V1D EMG1 USP36 ELOB ASCC2 UQCRC2 AMPD2 RETREG3 CDK2 IPO7 GNL2 PLK1 HELLS PLEKHG5 MAGED2 USP39 UBR7 UTRN SART1 SMC2 TRIP13 DICER1 MCTS1 CUL2 WDR11 HMGXB4 SPTBN5 SLC1A5 RPL7 CLSPN MTX2 CYP51A1 TRMT11 DAD1 ILF2 RBM17 CSNK1A1 MAD2L1 GNAI3 GCLM TCF20 TUBGCP2 PSMG1 COPS7A SERBP1 ILKAP SFXN4 SUPT5H RAB2B BRCA1 NOL9 DNAJB1 RPL23A DNAJC19 EEF2 LRRC41 RRS1 SF3B3 IPO9 RPSA ARPC2 FSD1 MRPS35 SCAF4 SETD3 QTRT1 RARS2 MTHFD1 ARF5 TRMT1 MYO6 SSB PTCD3 HNRNPD NIPSNAP2 RBBP6 OSBPL8 RPS29 DHRS7B GTF2I EIF3K SLC25A12 CCDC93 POLE NCBP1 IPO8 ARCN1 EHD4 PRPF38A SNW1 PPP1R10 UBTF ATXN2L COA3 YWHAQ PSMD3 PPIA SUB1 PKN3 AKR1B1 BLVRA PTPN1 ACTR1B RAB5A PRPF19 IFRD1 PDE12 CYB5R3 FAM120A DHX15 CANX METTL16 SPCS3 INTS12 UQCC1 RPS15A EIF3C PIK3C3 ATAD3A H2AZ2 RPS6 YARS2 EPCAM PSPC1 SSR1 TAGLN2 VCL TRIP11 TDP1 NCOA3 MTDH PARG WARS1 ELAVL1 TPI1 VPS52 CKB FUS TFIP11 COPB1 KRR1 ACTR10 DERA ARL1 CLINT1 HCFC1 IGF2BP2 MSH2 RCC1 PDCD11 IGBP1 TARDBP THRAP3 EIF3M ALDOC RAB21 PAXIP1 GLUD1 MRPS30 PSMD4 TMTC3 GTF2F2 PDCD6 PPP2R1A IPO5 NUP85 CUL1 UBN2 ERLIN1 U2AF2 IDH2 MCM10 PDLIM1 FECH CRKL EXOSC10 RPL11 DHX35 TOP2A MAML1 HNRNPF TPD52L2 OSGEP H1-3 TOP3A COPA CHORDC1 STXBP3 EMC1 BCL11A TBL3 MTCH2 NAA16 CCT7 ATP5F1B ATP6V0A1 DCXR BLM COXFA4 TGM2 SETX AURKA EPB41L2 TCP1 SMU1 MRPS2 MAT2A NELFE H2AC20 RHOG PPCS CENPV MRPS9 AP2A2 ZC3HAV1 PCIF1 SNRPE AP1B1 PSAT1 MDH2 PLD3 UTP14A ABCF1 TWF2 NMT1 MAP2K3 CYC1 USP10 GEMIN5 FHL1 AGPS PGAM5 RASA1 COPS3 RPS13 BRIX1 RFC5 E2F8 CYCS SRPRA TP53 DCLRE1A WASHC4 INTS7 PRIM1 EML4 PTBP1 DARS1 CDK11B PTRH2 WDR6 THOC2 SFXN1 ARL6IP5 FLNB ZNF608 CPVL ERO1B SERPINA1 CDK5 GOLT1B UPF2 NFIB ZBTB10 PGRMC2 WDFY1 SUGP1 CDS2 U2AF1 NMD3 TFRC CDK9 OTUB1 COASY NARS2 RUVBL1 ATP5MK TMEM97 APBB1 SHMT1 INTS1 ANXA2 ZW10 TCOF1 MYEF2 MSH6 EMD WRN XPC STXBP1 DDX52 PPP6R3 ACAD9 TRAPPC3 HSP90AB1 CCNB2 WASHC5 PSMB7 ORC4 MCMBP PRMT1 ZBTB21 H1-10 RRM1 ORC5 PGD PABPC1 HDGFL2 CFAP20 DOLPP1 MRTO4 NSRP1 EMC4 SRRM1 PRPF4 CTNNA2 NKRF RRP7A MLEC TMA7 PCCA AARS1 RPL18 RBBP7 RAB18 CCNL1 HEATR1 DHX37 RAB7A EIF3B RPL36 PSIP1 EXOSC7 TRIM28 RPL32 RPF1 DNAJC2 EIF2B2 GLO1 PRKCA NDUFAF4 HNRNPC ACTR3 SUMO2 PNO1 CDKN2AIP NSUN4 PUM3 SRPK1 GMPS LMF2 MYO1C NDUFB6 TELO2 POLA2 TRMT1L EIF3L DDB1 MORC3 HK1 PPWD1 BAZ1B ARID1A TBP MTA1 GPATCH1 LARP1 RREB1 SSRP1 UGDH HARS1 RNF168 NUP153 SMC6 PFKP ORC2 WDR43 EXOC3 MED27 HMGN2 OCRL TYMS SBNO1 PPP2R5E JUP PTDSS1 SALL2 RBM33 SET PCID2 LIG3 ZMYM1 RLF PIGR TBC1D10B SNRPA1 TAF9B TP53RK TASOR SNU13 TTK XAB2 USP22 RHOA SGO1 RPL7L1 MBOAT7 TMEM201 RPP38 APEX1 ARL8A COG5 SKIC2 MDC1 NSD1 PRRC2C DOCK7 TUFM LPCAT1 POLRMT TFB2M GDAP1 KDM3B ANP32B SQOR ZNF207 DHX33 DYNLL1 UBLCP1 HACD3 PSMD6 RPL17 DLAT ADSL MCM6 ZFP82 TTF1 ADK GTF3C4 ARID4A ZNF609 VPS25 MCM3 SLFN11 DDOST RPL35A DIAPH1 SRPRB RPL35 INCENP PI4KA HNRNPU TMED9 CENPI PRCC BBX SUGT1 NNT VPS45 FIGNL1 HSPA9 FRG1 SEC61A1 ADSS2 NCAPD2 CBL EIF5A MRI1 PSME1 HNRNPA1 KATNAL2 COX6C GNL1 TUBGCP3 SPART SNX1 CBX3 USP34 HSPD1 TST RPL24 SEC11A CDC40 AQR HAUS6 CNN2 EIF5B DSG1 GRIN3A CWC15 PSMB5 HP1BP3 DNAAF5 CNP EIF4H TOMM22 NUP155 CRYZ PIAS3 RAC1 KIF2C PPFIA1 CDK4 PPIB PBRM1 SHROOM3 UTP25 LIPA ZNF451 HMGB3 CDYL ATP2A2 PUF60 UNG CMSS1 DUT SF3A3 HK2 CMTR1 INTS11 STX12 PRIM2 ALDH5A1 COX4I1 TIMM21 STT3B ANLN PFN1 CAP1 HTATSF1 SLC25A4 LMNA ZC3H11A NFXL1 PCBP1 POLR3B NASP CHAF1B PGAM1 NAA50 SNRPB2 NDUFS3 RPS7 RNASEH2B LIN54 VAPA LTN1 HDLBP GSK3A MCCC1 FBLL1 ZNF318 DAP3 RAB10 BCLAF1 SCO1 DDX41 ALG5 CASK NUP214 MAP4 AP3M1 ZRANB2 ATAD3B ACADVL SMARCAD1 MRPL22 SIRT1 CHAMP1 ATP5MJ SARS2 NSMCE3 SSR4 BCAP31 ACSL1 PABIR2 AK6 METTL3 MYH10 TRAPPC5 CDIPT SMARCA4 ISOC1 DDX20 EIF3D RPL7A RPS3A SLC25A5 RECQL TUBGCP4 ESPL1 DPM1 FLNA KMT2C RAC3 ARPC1B GOLM1 MPDU1 ZNF106 TECR ACSL3 HARS2 CCT6A ILF3 NDUFV1 GOSR1 PIAS2 SENP1 LRRC59 EIF4G1 POGZ RPS5 SYMPK ERMP1 NR2F1 SLX4 AGAP3 MGST1 VDAC3 PSMD13 SRRT GBE1 CISD2 RACGAP1 ARMCX3 DIDO1 NSUN2 AIFM1 MATR3 FKBP11 ARF3 TIMM50 CALML5 GMDS MYO1D ZSCAN21 ZNF384 ALDH9A1 LAMP1 SFXN3 MACROD1 RPP30 RPS2 BCAT2 GTF2F1 NUDT21 RPL10A GTPBP2 NSFL1C PSMD8 SNRNP200 ARF4 CAMK2D ICE1 TPR RAB8A ANXA7 NOL11 UGGT1 FLYWCH2 MAP4K4 SAFB2 WDR33 ANXA5 OAT DIS3 UBE2M HBS1L CNOT9 PRKAG1 TRIM25 GNA13 TBCD OXSR1 PMS1 ZNF512 GCLC NOP14 EMC7 TRIP12 ICMT GOT1 NOP56 APMAP ALDH7A1 RALY ASPH SERPINA6 MDN1 THAP4 NEMF CAB39 TSFM NCLN NCAPH HNRNPK DNAJC11 MRPS7 CBLL1 GTF3C5 YWHAH APOBEC3C POLR2A RPL8 KDM1A MSN EEF1A2 SMC4 PPM1G SLC25A21 CYFIP2 PSMA1 TPP2 TRIM33 TRMT5 RPTOR ESS2 VPS29 EIF2B1 CYRIB VCP RAB35 CAMSAP3 SEC22B CHMP4B URB2 PRPF31 TTLL12 AGTPBP1 CTNNBL1 HIGD1A MAPKAPK2 LLGL1 CHD8 TOMM34 STX7 BMS1 PLRG1 POLR1B PMS2 CHD4 VPS26A ZNF687 COIL LANCL2 CAPN2 PRDX6 RPL13A SLC27A2 DPP9 IFRD2 UTP4 GANAB TLN1 SDE2 NIPSNAP1 UTP3 MYO1B NOC3L LARS1 IRS4 VWA8 RAB13 SNX2 DDX49 MAP2K1 MTHFD1L AP2S1 AGPAT1 TMEM43 AP3S1 USP8 CAND1 BAX UTP6 WDR46 XPOT AARS2 H1-4 AMBP EMC3 TNPO3 WARS2 CRNKL1 SPAG9 SPTBN1 SNRPD3 ESD EDF1 PATL1 GNPNAT1 FAM162A CLIC1 RNGTT SMARCC1 DDX3X HSPBP1 SENP3 QTRT2 BSN PSMA6 API5 THEM6 KPNB1 LMAN2 METTL1 OBI1 DCAKD SCO2 PSMD7 ERGIC1 DDX42 CUL4A RPS27L AASDHPPT POLR3A ZNF644 EIF3E SUPT6H ZNF629 TUBB THUMPD1 EIF2S1 HAT1 AGL LDHA HDAC1 EPB41L3 KAT6A NAMPT ACSF2 ITPR3 DNTTIP2 NPM1 RIF1 TWF1 NSMCE1 GPKOW ATAD5 YIF1A MTCH1 EIF3A GOT2 ERO1A LYZ CHD1L SETD1B PDIA6 COPS2 UBAC2 KDELR2 PGM3 CCNB1 PPP4R3A RBM28 SLC35B2 NCOA7 PPP2R2A FDFT1 BPTF CCT4 DHX8 PTPN11 ESYT2 FHOD1 RPN2 SDAD1 TRABD TMED10 DDX55 SYNCRIP PSAP ESF1 RRAGC CSNK1E PFKFB2 UGP2 CWC27 PLS1 CROCC KPNA2 GSTK1 RPS6KA1 GMPR2 RCL1 CACYBP L3MBTL3 PFKL EXOSC3 SART3 CAPN1 PSMB3 RBM25 CUL4B FASN ACO2 STIP1 RRP12 PEX11B MIPEP NOL10 PAFAH1B3 ZNF250 PAK4 KMT2B EIF2AK2 NONO TM9SF2 RPL6 COPZ1 SLC7A1 MRPS11 TSLIG3A CPT2 ERCC3 ANKFY1 NAP1L1 GPHRB HNRNPR SMARCA1 CASZ1 DBR1 MRPS15 GLOD4 BTAF1 DPP3 SLC38A2 ELMOD2 SAFB NOP2 TAF1 RAB1A PPP1CA NDUFS2 RBM34 TIMM23 LCOR HDAC2 PTPN9 NUP210 FANCI EPHX1 HACL1 RTN3 NOM1 ARPC4 SDHC ERCC4 PCNA MYBL1 NR3C1 RNMT DEGS1 GPI ACLY GET4 RBM6 NUCKS1 PPP2R5D PUS1 SEC63 NAT14 DERL1 SLC2A1 TMPO SIN3A GSTO1 FEN1 SUPT16H ADPGK ZHX2 TUBB4A FERMT2 SMG9 XRN1 CORO1C CPSF7 AAR2 CAD CLTC GLG1 NSA2 GSK3B NBN EMC2 COQ8A EXOSC9 ACSL4 MTOR AHSA1 MT-ATP8 ATP1B1 CDC27 IWS1 WDR44 RECQL5 CTR9 EYA3 PHGDH RPS8 RER1 RPL34 HNRNPA0 FOXK1 FBXO22 MORC2 PSME2 NAA15 POLDIP3 EIF3F NIFK MRE11 AAAS RPL12 VAT1 PRDM15 AZGP1 ELP1 CEBPZ CWF19L1 REEP4 ENO1 MYCBP2 SEC24A BZW1 HLA-A HSD17B12 RPN1 BUB3 DDX27 MRPL37 RANGAP1 VDAC1 TPX2 SYNGAP1 GAPDH BCAP29 GTF2A1 SPDL1 SLC3A2 RPL30 SUCLA2 SF3A2 ATP6V0D1 TOMM7 VPS16 DEK TMEM205 MYLK KARS1 NARS1 MOGS PDCD4 ANAPC4 RPL14 EEF1A1 RAB6A NOB1 EXOC4 TERF2 NOC2L PHAX YARS1 VDAC2 LMAN1 ARHGAP1 LRWD1 SACM1L ATP1B3 HNRNPM HADHB PARP2 RPL19 TRAPPC1 VTI1B SCCPDH DARS2 SRP14 ABRAXAS2 NUP205 RPS25 STIM1 TMED7 SLC25A19 RAVER1 TAF6L PABPC4 PAF1 MORF4L2 SORD SPEN CAMK2G ABCF2 IPO11 UQCRC1 MOB1B LSM4 RPL28 PRRC2B MASTL VPS26C TMEM214 SAMHD1 ARIH1 RRP1 NAE1 VARS1 EBP SHMT2 CHD2 ORC3 RAB14 NT5C2 FAU DDX50 RBM42 ARF6 STK38L FMR1 ZNF292 IQGAP1 RFC4 THOC1 CALM2 PFAS NEK9 HSPH1 SEC24B CCDC154 CDK1 RPS9 SAMM50 MAP2K7 DNAJC10 RPS11 KIF2A SLU7 CD2BP2 SPTLC1 ERH RAD18 PRMT7 PHF2 GAPVD1 EP400 NTHL1 PTBP3 MED1 WDR18 MACROH2A2 TMEM209 ELAC2 RDX ATP5F1A SOAT1 CYB5B THG1L CTNNA1 PPP2CA POLR3C FBL RPS17 PSMC2 POLR1A HMGB1 ARHGDIA ACTR2 RPS27 MICU2 ATP6V1C1 SRP72 USP14 NOL6 ARHGEF1 PRP4K RPS23 KIAA2013 ZBTB33 PYGB UBE2N CDC37 PDS5A KRI1 YEATS4 ATP5PO ABCB7 OGT NT5C3A PPAN MYBBP1A ARFGAP1 NELFA TOPBP1 BRD8 GDPD1 G3BP1 GNL3 GFPT1 TMCO1 DDX39A NT5DC1 LDHB RPS10 LTA4H FTSJ3 RRP8 SMC5 DHX57 ITCH FNBP4 SPCS2 CLIC4 IBTK FDPS TCAF1 PHB1 SEH1L PAFAH1B1 GLS NOMO2 PPIL1 WRNIP1 DDX24 EWSR1 LANCL1 STT3A HSPG2 SFPQ DHX16 DVL1 ARHGEF2 SNTB2 ARID3B DNMT1 SNX5 CPNE1 HSPA5 MCU RPS19 TRPS1 HSPA4 FXR2 SMARCD2 ERCC5 UBR5 CDK5RAP1 ATF7IP PPP4C SMAD2 PSMA7 ETF1 PSME3 RBM26 LEMD3 NSF PGM1 SETD2 RFC3 RRP9 SF3B1 GTF2B NHLRC2 TM9SF4 NSUN5 SLC4A1AP HLTF USP48 NAA25 RAD50 ZNF830 RFC1 DKC1 CTH PRPSAP1 BLVRB TSR1 NVL LENG8 LAMTOR1 EIF4G2 RPS26 CFDP1 EIF4G3 PPP5C MRPL19 PSMA4 AFDN FLOT2 SNX27 PIP4K2A BRPF3 MMS19 CDCA2 IMP4 ZMYM4 KIF20B BRI3BP MED14 GLMN SNRPB GSTM3 USP7 RO60 HNRNPA2B1 CKAP4 RPLP1 AURKB RNPEP IDE AGK DRG2 MCM3AP EZR SGPL1 EIF3G VKORC1L1 GLB1 OXA1L GXYLT1 PLS3 UBA2 KTN1 HIRIP3 PFKM MARK2 PRPF6 SNAP23 COPB2 TFAM ARPC3 POLA1 BAZ2A TM9SF3 SLC25A1 AACS TMX2 HSPA1A GTF3C1 DIMT1 PHF21A FAF2 DNAJC7 SMS MRPS21 DDX18 WDR75 SUMO1 ANAPC7 IMMT MAPK9 RAI1 MYH9 XRN2 CCNK RBM14 ASNS GBF1 TTF2 DDX6 GK RB1 RTCA FLII FABP5 YWHAE CHTOP RPL39 TIPRL ZNF605 LETM1 ZCCHC3 NDUFB3 EXOC2 DDRGK1 REEP5 ATP5MF CAPZA2 RHOT2 PRORP RBM22 COG2 PKN2 GDI2 HADHA PPP3CA IPO4 FARSB PRPF40A MAPK13 ZNF638 SEC61B PCNP WBP11 WDHD1 EIF4E2 WAPL RBM5 PPP6C NUP107 CSE1L FKBP3 YTHDC2 POGLUT2 RPS16 SMC3 FHOD3 BLMH HACL2 DDX51 BUD31 CNOT3 RPL26 EIF3H RPAP3 SMCHD1 ZC3H18 DDX10 TKFC PIGS ATP6V1H SLC25A13 RAB5C WDR62 SPTLC2 ASCC3 RPL29 CSTF3 ACAT2 NUP50 TOX4 WDR1 PPIP5K2 GART DDX47 PDIA4 ATP2B1 SMG1 CACTIN ACOT1 SURF4 NUF2 ME1 ZNF711 MCM5 DSP RUVBL2 TRAP1 GHITM EIF2S3 RPL27A STAT1 TAMM41 POP1 NRM RBM27 HS2ST1 GYS1 TARS1 SCFD1 VAMP7 LUC7L3 ADNP ADH5 NCAPG2 NPEPPS MYDGF PRXL2A DHX38 ANP32A DYNC1LI1 PRR14L PSMD2 YY1 JAGN1 UTP15 NIP7 HMGB2 TKT HDHD5 IARS1 ZNF91 SMARCB1 DNAJC9 ETFB RBP4 NCAPD3 PEBP1 WNK1 TBL2 RAB5B ATXN10 RBBP4 ABCB10 DDX31 KNL1 NACA PCYOX1 DDX56 SLC25A17 EIF4A2 NME3 DYNC1H1 FKBP5 SPAG7 GNE SMAP1 IGF2BP3 FASTKD5 NOP9 ZMYM2 ECPAS SRP68 PSME3IP1 CBX1 KDM6A MAZ SUZ12 TIMM44 H4C1 TRRAP DHX9 SEC62 SP2 FIP1L1 MGST3 VTA1 CIC EIF2A GOSR2 YKT6 RACK1 NELFB ZNF195 PKP2 KDSR ARAF BZW2 RPF2 KYAT3 CCDC134 MAP2K4 PAIP1 RPS20 KIF23 SRP54 CPSF4 DDX17 DLD YME1L1 SAR1A YTHDF3 DHCR24 DVL2 HSPA8 A2M PHF3 ATP5F1E CTSD RNF2 CBX5 RAB9A WDR70 NAA35 FLNC CYFIP1 TBCB MAPK14 POGLUT1 SAP30BP BRIP1 ATP5PB MT-CO2 RANBP3 LCP1 DHX30 EDC4 ARFGAP2 MFAP1
